Paper: PMC12616642
Gene lists read by software from the paper's tables and supplementary files (Rummagene). Names were converted to human gene symbols, whatever the organism studied; row order is not kept.

Column: ENE-32-e70426.nxml-TABLE_2-Unnamed_8
Genes (15): ADA AXIN1 CCL3 CCL4 CD40 CXCL11 CXCL8 IL5 IL6 IL7 OSM SIRT2 STAMBP SULT1A1 TNFSF14

Column: ENE-32-e70426.nxml-TABLE_3-Proteins
Genes (13): CCL11 CCL25 CD40 CDCP1 CST5 CXCL9 GDNF IL10 IL6 TNFRSF11B TNFRSF9 TNFSF11 TNFSF12

Column: ENE-32-e70426-s001.pdf-0-IL-20
Genes (31): ADA CCL11 CCL19 CCL20 CCL23 CCL4 CCL7 CD244 CD5 CD8A CSF1 CST5 CX3CL1 CXCL10 CXCL5 CXCL6 DNER GDNF IL12B IL17C IL4 IL5 KITLG LIFR MMP10 NRTN TNFRSF9 TNFSF10 TNFSF11 TNFSF12 VEGFA

Column: ENE-32-e70426-s001.pdf-1-Unnamed_0
Genes (7): CD274 CD6 IL10RB IL2 IL20RA SLAMF1 TSLP

Column: ENE-32-e70426-s001.pdf-2-MS_vs_controls
Genes (10): ARTN CCL25 CCL8 CXCL1 FGF19 IL13 IL17A IL2RB IL33 LIF

Column: ENE-32-e70426-s002.pdf-0-Protein_in
Genes (41): ADA ARTN AXIN1 CCL11 CCL19 CCL20 CCL23 CCL25 CCL28 CCL3 CCL4 CD244 CD40 CD5 CD6 CD8A CDCP1 CSF1 CST5 CX3CL1 CXCL1 CXCL10 CXCL11 CXCL5 CXCL6 CXCL9 DNER FGF19 GDNF HGF IL10 IL10RB IL12B IL13 IL17A IL17C IL18 IL2 IL20RA IL2RB S100A12

Column: ENE-32-e70426-s002.pdf-1-IL33
Genes (29): CCL13 CCL2 CCL7 CCL8 CD274 CXCL8 IL4 IL5 IL6 IL7 KITLG LIF LIFR MMP10 NRTN NTF3 OSM SIRT2 SLAMF1 STAMBP SULT1A1 TNFRSF11B TNFRSF9 TNFSF10 TNFSF11 TNFSF12 TNFSF14 TSLP VEGFA

Column: ENE-32-e70426-s002.pdf-2-Protein_in; ENE-32-e70426-s002.pdf-4-Protein_in
Genes (45): ADA ARTN AXIN1 CCL11 CCL19 CCL20 CCL23 CCL25 CCL28 CCL3 CCL4 CD244 CD40 CD5 CD6 CD8A CDCP1 CSF1 CST5 CX3CL1 CXCL1 CXCL10 CXCL11 CXCL5 CXCL6 CXCL9 DNER FGF19 GDNF HGF IL10 IL10RB IL12B IL13 IL17A IL17C IL18 IL2 IL20RA IL2RB IL33 IL4 IL5 IL6 S100A12

Column: ENE-32-e70426-s002.pdf-3-IL7; ENE-32-e70426-s002.pdf-5-IL7
Genes (25): CCL13 CCL2 CCL7 CCL8 CD274 CXCL8 KITLG LIF LIFR MMP10 NRTN NTF3 OSM SIRT2 SLAMF1 STAMBP SULT1A1 TNFRSF11B TNFRSF9 TNFSF10 TNFSF11 TNFSF12 TNFSF14 TSLP VEGFA

Column: ENE-32-e70426-s002.pdf-6-Unnamed_0
Genes (48): ADA ARTN AXIN1 CCL11 CCL19 CCL20 CCL23 CCL25 CCL28 CCL3 CCL4 CD244 CD40 CD5 CD6 CD8A CDCP1 CSF1 CST5 CX3CL1 CXCL1 CXCL10 CXCL11 CXCL5 CXCL6 CXCL8 CXCL9 DNER FGF19 GDNF HGF IL10 IL10RB IL12B IL13 IL17A IL17C IL18 IL2 IL20RA IL2RB IL33 IL4 IL5 IL6 IL7 LIF S100A12

Column: ENE-32-e70426-s002.pdf-7-LIF-R
Genes (22): CCL13 CCL2 CCL7 CCL8 CD274 KITLG MMP10 NRTN NTF3 OSM SIRT2 SLAMF1 STAMBP SULT1A1 TNFRSF11B TNFRSF9 TNFSF10 TNFSF11 TNFSF12 TNFSF14 TSLP VEGFA
